Gene lists read by software from the paper's tables and supplementary files (Rummagene). Names were converted to human gene symbols, whatever the organism studied; row order is not kept.

Genes (19): QKI, HNRNPK, ZC3H10, FMR1, PPRC1, ANKHD1, HNRNPA1L2, YBX1, YBX2, SNRPA, CNOT4, FUS, MBNL1, RBM8A, HNRNPA1, FXR1, MSI1, SRSF10, HNRNPA2B1
Column: 42003_2024_6475_MOESM2_ESM.pdf-1-Unnamed_0

Paper: PMC11211498
